Source: Rummagene, which extracts columns of genes from supplementary tables. Genes are given as human symbols even where the study used another organism, and not in the table's order.

Genes (9): ENO1, G6PD, HK2, HK3, LDHA, PDK4, PDP1, PGK1, PKM
Column: v1.xml-Table_2-Enzyme

Paper: PMC13595591
